Paper: PMC10618083
Source: Rummagene, which extracts columns of genes from supplementary tables. Genes are given as human symbols even where the study used another organism, and not in the table's order.

Column: 41380_2023_2200_MOESM2_ESM.xlsx-Table_S4-Unnamed_2
Caption: on ADHD so far in 38,691 cases and 186,843 controls [5, 30] (Supplementary Fig. **S1**)  Supplementary Tables
Genes (46): ARL6IP4 ARTN BBLN BLOC1S2 CALN1 CARF CCDC184 CCDC24 CD151 COL19A1 DPH2 ELOVL1 FOXP2 GIGYF2 GLB1L2 GMPPB HELZ HYAL3 IFRD2 IHO1 KIZ LSM6 LSMEM2 MAU2 MED8 MEF2C MMUT MON1A MPHOSPH9 NAA80 OGFOD2 PANO1 PIDD1 PNPLA2 RECQL4 REELD1 RMI1 RNF220 RPLP2 SLC25A22 SLC33A2 SLC38A3 SZT2 TIE1 TSC22D2 XRN2

Column: 41380_2023_2200_MOESM2_ESM.xlsx-Table_S6-Unnamed_2
Caption: on ADHD so far in 38,691 cases and 186,843 controls [5, 30] (Supplementary Fig. **S1**)  Supplementary Tables
Genes (14): BLOC1S2 CALN1 CARF CCDC184 GIGYF2 GMPPB HELZ LSM6 MAU2 PIDD1 PNPLA2 REELD1 RPLP2 SLC25A22

Column: 41380_2023_2200_MOESM2_ESM.xlsx-Table_S8-Unnamed_1
Caption: on ADHD so far in 38,691 cases and 186,843 controls [5, 30] (Supplementary Fig. **S1**)  Supplementary Tables
Genes (109): ABCB9 ACTR10 AEBP1 AKIRIN2 ARHGEF7 ARIH2 ARTN ATG13 BBLN BLOC1S2 CAPN9 CCDC171 CCDC184 CCDC71 CD151 CD40 CDK5RAP3 CKS2 COPA CROCC CTNNB1 DBN1 DCHS1 DGCR2 EHD1 ENKUR FAM110D FAM227A FOXP2 FURIN GATAD2A GCK GIGYF2 GINM1 GLB1L2 GLRX5 GMPPB HAUS8 HAX1 HPCAL4 HTR1B HTR3B HYAL1 ICA1L KIAA1671 KIZ LATS1 LMBR1L LMF1 LRRFIP2 LSG1 LSM6 LSM8 MANEA MAPKAP1 MAU2 MDGA2 MED30 MED8 MNMIP1 MNT MON1A MROH8 MST1R NADSYN1 NBR1 NDUFAF3 NPM3 OGFOD2 OLFML2A OXGR1 PGRMC2 PIDD1 PLAU PNPLA2 POFUT4 POLR2D PSMG3 PSTK PTK2 RBM6 RHCE RHEBL1 RMDN3 RMI1 RNF123 RUNX1T1 SF3B2 SLC12A5 SLC25A22 SLC33A2 SNORC SPEF1 STYX SUOX SYNDIG1L TGFBR1 TIE1 TM6SF2 TMED6 TOM1L2 TRAF4 TTC28 TUBA1B UBE2W VIM WDR12 WDR6 XRN2
